Source: Rummagene, which extracts columns of genes from supplementary tables. Genes are given as human symbols even where the study used another organism, and not in the table's order.

Genes (107): ABI2, ACAD10, ADAMTS7, AIDA, ALDH2, AMT, APOB, APOC1, APOC2, APOC4, APOE, AS3MT, ATP2B1, ATP6V0A1, ATXN2, B9D2, BCAR1, BMAL1, BORCS7, BRAP, BROX, C19orf38, C2orf68, CARF, CARM1, CCDC97, CDKN2A, CDKN2B, CELSR2, CFDP1, CLPTM1, COL4A1, COL4A2, CTRB1, CTRB2, CYP17A1, CYP20A1, CYP46A1, DNM2, FAM117B, FAM177B, FES, FGD5, FURIN, GALNT4, GGCX, GIP, GUCY1A1, HHIPL1, HNRNPUL1, ICA1L, IGF2BP1, IL6R, JCAD, KANK2, KCNK5, LDLR, LINGO4, LPA, LPL, MAPKAPK5, MAT2A, MIA3, MORF4L1, MRAS, MSL2, MYBPHL, NBEAL1, NECTIN2, NICN1, NME9, PHACTR1, PLG, PLPP3, POC1B, POC1B-GALNT4, PSRC1, RAPH1, RNF181, SHE, SLC22A1, SLC22A2, SLC22A3, SMARCA4, SMG6, SNF8, SORT1, SPC24, SWAP70, TAF1A, TCF21, TCTA, TDRD15, TDRKH, TGFB1, TIMM29, TMED1, TMEM116, TMEM150A, TMEM91, TOMM40, UBE2Z, USP39, VAMP5, VAMP8, WDR12, YIPF2
Column: 41598_2018_29904_MOESM1_ESM.docx-0-Gene
Caption: variants with CAD was previously investigated7. The study included 9,455,778 common variants, among which 2,2**1**  Supplementary materials

Genes (101): ABI2, ACBD3, AIDA, ALDH2, APOB, APOC2, APOE, APP, AS3MT, ATP2B1, ATP6V0A1, ATXN1, ATXN2, BAZ1B, BCAR1, BRAP, CAND1, CARM1, CCDC97, CDK6, CDKN2A, CDKN2B, CELSR2, CFDP1, COL4A1, COL4A2, CUL1, CUL3, CYP20A1, DNM2, DYRK1A, FAM117B, FES, FN1, FURIN, FXR2, HDAC2, HNRNPUL1, IGF2BP1, IKBKE, IL6R, ILF3, ITGA4, KANK2, KCNK5, LPL, MAPK10, MAPK14, MAPKAPK5, MAT2A, MCM5, MDM2, MIA3, MORF4L1, MSL2, MST1R, MYC, NPM1, PCNA, PHB1, PHF10, PLCG1, POC1B, PPP1R9B, PRAM1, RAD21, RASA1, RNF181, RNF2, RNF5, RPL13, RPL6, SF1, SHC1, SMARCA4, SMG5, SMG6, SNF8, SREBF1, STAT3, SUMO1, SWAP70, TAF1A, TCTA, TERF1, TMED1, TMED10, TMED9, TOMM40, TP53, TRAF1, UBC, UBE2D3, UBE2Z, USP39, VAMP2, VAMP5, VAMP8, WDR12, YIPF2, YWHAZ
Column: 41598_2018_29904_MOESM1_ESM.docx-1-Gene
Caption: variants with CAD was previously investigated7. The study included 9,455,778 common variants, among which 2,2**1**  Supplementary materials

Paper: PMC6068195
